Paper: PMC12017486
Source: Rummagene, which extracts columns of genes from supplementary tables. Genes are given as human symbols even where the study used another organism, and not in the table's order.

Column: pone.0320479.s005.xlsx-Sheet1-Unnamed_1; pone.0320479.s006.xlsx-Sheet1-Unnamed_1
Genes (8): SNX13, KIN, TAF3, TWIST1, ATP5F1C, ITIH5, ITIH2, PRKCE
